Paper: PMC7759501
Source: Rummagene, which extracts columns of genes from supplementary tables. Genes are given as human symbols even where the study used another organism, and not in the table's order.

Column: fimmu-11-594243.nxml--Gene
Caption: healthy controls, while having no difference in expression between challenged versus unchallenged patient samples (**Table 2**)  Genes with constitutively altered expression in CD patient PBMCsFAUACTG1GSTP1ALDOACSTBPOLR2LCRIP1TUBB4BARPC4-TTLL3CCT7PQBP1MRPL54RAB13ARL11MEF2BNB-MEF2B (BORCS8-MEF2B)AARSD1
Genes (15): AARSD1, ACTG1, ALDOA, ARL11, ARPC4-TTLL3, CCT7, CRIP1, CSTB, FAU, GSTP1, MRPL54, POLR2L, PQBP1, RAB13, TUBB4B

Column: Table_2.xls-Upstream_Regulator_Zscore-Unnamed_0
Caption: IL-17 Signaling (Figure S2A, for a complete list of enriched and activated/inhibited pathways see **Supplementary File S2**)  Click here for additional data file
Genes (1718): A2M, ABCA1, ABCA4, ABCB1, ABCB4, ABCC8, ABCD1, ABCG1, ACBD3, ACKR1, ACKR2, ACOT8, ACOX1, ACTA2, ACTB, ACTN4, ACVR2A, ACVRL1, ADA, ADAM19, ADAMTS13, ADAMTS9, ADCYAP1, ADGRF5, ADIPOQ, ADIPOR1, ADM, ADORA2B, ADORA3, ADRA1A, ADRA1B, ADRA1D, ADRB2, ADRB3, ADRM1, AFAP1L2, AFP, AGER, AGPAT2, AGT, AGTR1, AHCY, AHR, AHSG, AIMP1, AIP, AKIRIN2, AKR1B1, AKT1, AKT2, ALB, ALDH1A2, ALDH2, ALOX15, ALOX5, ALPL, AMELY, AMFR, AMH, AMOT, AMOTL1, AMOTL2, ANGPT1, ANGPT2, ANKH, ANKRD42, ANXA1, AOPEP, AP2M1, APAF1, APC, APCS, APEX1, APLNR, APOA1, APOE, APOH, APP, AQP1, AR, AREG, ARF6, ARHGAP21, ARHGDIG, ARIH2, ARNT, ARNT2, ARRB1, ARRB2, ASCC1, ASGR1, ASH1L, ATF1, ATF2, ATF3, ATF4, ATG16L1, ATG5, ATG7, ATM, ATN1, ATP6V0A2, ATP6V1B1, ATP7A, AURKB, AXL, AZU1, B2M, B3GNT2, B4GALT6, BACH1, BAG2, BAG4, BARX2, BAX, BCAP31, BCKDK, BCL10, BCL11B, BCL2, BCL2A1, BCL2L1, BCL2L11, BCL3, BCL6, BCOR, BCR, BDKRB2, BECN1, BGN, BHLHA15, BID, BIRC2, BIRC3, BMP10, BMP15, BMP2, BMP6, BMP7, BMPR2, BMX, BPI, BPIFA1, BRAF, BRCA1, BRD2, BRD4, BRD8, BRMS1, BSCL2, BSG, BTBD7, BTC, BTG2, BTK, BTNL2, BTRC, BUD23, C1QBP, C1QTNF1, C1QTNF12, C3, C3AR1, C5, C5AR1, C6, C7, C9, CACNA1A, CACNA1C, CACTIN, CALCA, CAMP, CAPN3, CARD11, CARD8, CARD9, CARM1, CASP1, CASP3, CASP4, CASP8, CASP8AP2, CAT, CBFA2T3, CBFB, CBL, CBX5, CBX7, CCL11, CCL15, CCL2, CCL21, CCL22, CCL3, CCL3L1, CCL3L3, CCL4, CCL5, CCN1, CCN2, CCN5, CCN6, CCND3, CCNQ, CCNT1, CCR1, CCR2, CCR5, CCR6, CD14, CD163, CD180, CD2, CD200, CD209, CD24, CD244, CD247, CD276, CD28, CD300C, CD300LF, CD38, CD40, CD40LG, CD44, CD5, CD5L, CD70, CD72, CD80, CD82, CD86, CD8B, CD93, CDC20, CDH1, CDK10, CDK19, CDK2, CDK5R1, CDK7, CDK8, CDK9, CDKL2, CDKN1A, CDKN2A, CEACAM1, CEACAM21, CEACAM5, CEACAM6, CEACAM7, CEBPA, CEBPB, CEBPD, CERS3, CERS5, CFL1, CFLAR, CFTR, CGAS, CHD3, CHD5, CHI3L1, CHIA, CHRNA7, CHST11, CHUK, CIITA, CIP2A, CITED2, CKS1B, CLCA2, CLDN1, CLDN7, CLEC10A, CLEC11A, CLEC1B, CLEC2A, CLEC4D, CLEC4E, CLEC4M, CLEC6A, CLEC7A, CLIC1, CLIC4, CLOCK, CLU, CMA1, CNDP2, CNEP1R1, CNOT7, CNR2, CNTFR, COL17A1, COL18A1, COL1A1, COL3A1, COL4A3, COL6A1, COL7A1, COMMD1, COMP, COPA, CORT, COX6A2, CR2, CRABP2, CRADD, CREB1, CREB3, CREB3L1, CREB3L2, CREB3L4, CREBBP, CRH, CRIP2, CRLF1, CRP, CRTC1, CSF1, CSF1R, CSF2, CSF3, CSF3R, CSK, CSNK2A1, CST3, CST5, CSTB, CTLA4, CTNNB1, CTNND1, CTSA, CTSC, CTSE, CTSG, CTSS, CTSZ, CUL7, CUX1, CUZD1, CX3CL1, CX3CR1, CXCL1, CXCL10, CXCL11, CXCL12, CXCL16, CXCL2, CXCL3, CXCL6, CXCL8, CXCR2, CXCR4, CYBA, CYBB, CYLD, CYP27B1, CYP2C8, CYP2E1, CYP2J2, DAB2IP, DACH1, DAGLA, DAPK1, DCN, DDB2, DDIT3, DEF6, DEK, DEPDC1, DEPTOR, DES, DGKE, DGKH, DHODH, DHX58, DHX9, DICER1, DIRAS3, DKK2, DLC1, DLG1, DLX3, DMD, DMP1, DNAH8, DNAJA3, DNAJB6, DNASE2, DNMT1, DNMT3B, DNTTIP1, DOCK8, DPH5, DPP4, DRD2, DSC2, DTX1, DUOX1, DUSP1, DUSP4, DUSP5, DYSF, E2F1, EAF2, EBI3, ECSIT, EDF1, EDN1, EFEMP1, EFNA1, EFNB1, EGF, EGFL7, EGFR, EGLN1, EGR1, EGR4, EHF, EHHADH, EIF2AK1, EIF2AK2, EIF2AK3, EIF2AK4, EIF2S1, EIF3E, EIF4B, EIF4E, ELANE, ELF1, ELF2, ELF3, ELF4, ELK1, ELN, ENG, ENPP1, ENTPD1, EP300, EPAS1, EPHX2, EPO, EPS15, EPSTI1, ERBB2, ERBB3, ERBB4, ERC1, ERCC2, EREG, ERFE, ERG, ERN2, ERRFI1, ERVW-1, ESR1, ESR2, ESRP1, ESRRA, ESRRB, ETS1, ETS2, ETV3, ETV4, ETV5, EZH2, F10, F12, F13A1, F2, F2R, F2RL1, F3, F7, FABP4, FABP5, FADD, FAF1, FAM3B, FANCC, FANCD2, FAS, FASLG, FBXL5, FBXO32, FBXO42, FBXW7, FCER1A, FCER1G, FCER2, FCGR1A, FCGR2A, FCGR2B, FCN1, FDX2, FDXR, FEM1A, FFAR1, FFAR3, FGA, FGB, FGF1, FGF10, FGF19, FGF2, FGF20, FGF8, FGFR2, FGFR3, FGG, FKBP5, FLI1, FLII, FLT1, FLT4, FN1, FNDC5, FOLR1, FOS, FOSB, FOSL1, FOSL2, FOXC2, FOXL2, FOXM1, FOXO1, FOXO3, FOXO4, FOXP3, FPR2, FST, FTH1, FTL, FTMT, FUS, FXYD5, FYN, FZD5, FZD8, FZD9, G3BP1, GAB1, GAB2, GABBR1, GALP, GAPDH, GAS6, GAS7, GATA2, GATA3, GATA4, GATA6, GATAD2B, GBP2, GBX2, GCG, GCLC, GDF15, GDF2, GFAP, GFI1, GH1, GIP, GJA1, GJB1, GJB6, GJC1, GLI1, GLI2, GLI3, GLIPR2, GNA12, GNA14, GNA15, GNAI2, GNAI3, GNAQ, GNB1, GNB2, GNLY, GNPAT, GPBP1, GPER1, GPI, GPR132, GPR17, GPR32, GPR4, GPR84, GPS2, GPSM3, GPX1, GSK3A, GSK3B, GSTM1, GTF2B, GTF2I, GZMA, H3C14, H4C16, HABP2, HAMP, HAND2, HAS1, HAS2, HAVCR2, HBB, HDAC1, HDAC10, HDAC11, HDAC2, HDAC3, HDAC4, HDAC6, HERC5, HEY2, HGF, HIF1A, HLA-G, HLX, HMGA1, HMGA2, HMGB1, HMGB2, HMGN2, HMOX1, HNF1B, HNF4A, HNRNPA1, HNRNPAB, HNRNPU, HOOK3, HOXA10, HOXA7, HOXA9, HOXB7, HOXB9, HOXC9, HOXD10, HPS1, HPSE, HRAS, HRG, HS6ST1, HS6ST2, HSD11B1, HSD17B4, HSF1, HSF2, HSP90AA1, HSP90B1, HSPB2, HSPB3, HSPB6, HSPB8, HSPD1, HSPG2, HTATIP2, HTR7, HTT, IBSP, IBTK, ICAM1, ID1, ID2, ID3, IDH1, IDH2, IDO1, IFI16, IFI30, IFIH1, IFIT2, IFITM3, IFNA10, IFNA14, IFNA16, IFNA17, IFNA2, IFNA21, IFNA4, IFNA5, IFNA6, IFNA7, IFNA8, IFNAR1, IFNAR2, IFNB1, IFNE, IFNG, IFNGR1, IFNK, IFNL1, IFNL2, IFNL3, IFNL4, IFNLR1, IFNW1, IGF1, IGF1R, IGF2, IGF2BP3, IGFBP3, IGFBP7, IGK, IHH, IKBKB, IKBKE, IKBKG, IKZF2, IKZF3, IL10, IL10RA, IL10RB, IL11, IL11RA, IL12A, IL12B, IL13, IL15, IL16, IL17A, IL17C, IL17D, IL17F, IL17RA, IL18, IL18R1, IL18RAP, IL19, IL1A, IL1B, IL1R1, IL1R2, IL1RAP, IL1RN, IL2, IL20, IL20RA, IL21, IL22, IL22RA1, IL25, IL26, IL27, IL27RA, IL3, IL31, IL32, IL33, IL36A, IL36B, IL36G, IL36R, IL36RN, IL37, IL4, IL4I1, IL4R, IL5, IL6, IL6R, IL7, IL9, ILK, INAVA, ING2, INHBA, INHBB, INPP5D, INS, INSIG1, INSR, IRAK1, IRAK2, IRAK3, IRAK4, IRF1, IRF2, IRF3, IRF4, IRF5, IRF6, IRF7, IRF8, IRF9, IRS1, IRS2, ISCU, ISG15, ITCH, ITGA1, ITGA4, ITGA5, ITGA9, ITGAM, ITGAV, ITGAX, ITGB1, ITGB2, ITGB3, ITGB6, ITGBL1, ITIH2, ITK, IVNS1ABP, JAG1, JAG2, JAK1, JAK2, JUN, JUNB, JUND, KAT5, KCNE3, KCNK2, KCNN4, KDM4B, KDM5B, KDM6B, KEAP1, KHDRBS1, KIF11, KIF1B, KISS1, KIT, KITLG, KLF1, KLF11, KLF17, KLF2, KLF3, KLF4, KLF6, KLF9, KLHL21, KLK5, KLRB1, KMT2A, KMT2B, KMT5B, KNG1, KRAS, KRIT1, KRT14, KRT17, KRT5, KSR2, L1CAM, LAMA1, LAMA3, LAMA5, LAMC1, LAT2, LBH, LBP, LCN2, LDHB, LDLR, LECT2, LEP, LGALS1, LGALS3, LGALS8, LGALS9, LGR4, LIF, LILRA2, LILRB3, LILRB4, LIMA1, LIPE, LIPG, LITAF, LMNA, LMNB1, LOXL2, LPA, LPAR1, LPAR2, LPAR3, LPIN1, LPL, LRP1, LRP6, LRPAP1, LRRC26, LRRC4, LRRC8C, LRRK2, LTB4R, LTB4R2, LTBR, LY6E, LY86, LY96, LYN, LYZ, MACROH2A1, MAD2L2, MAFB, MAFF, MAFG, MAFK, MAML1, MAP2K1, MAP2K3, MAP2K4, MAP2K5, MAP2K6, MAP2K7, MAP3K1, MAP3K14, MAP3K7, MAP3K8, MAPK1, MAPK10, MAPK12, MAPK13, MAPK14, MAPK3, MAPK7, MAPK8, MAPK9, MAPKAPK2, MAPKAPK5, MAPT, MARCHF3, MARCO, MARK2, MARK3, MAS1, MATK, MAVS, MBD2, MBNL3, MBTD1, MCAM, MCOLN2, MDM2, MDM4, MED1, MED14, MED21, MED28, MED30, MED6, MED7, MEF2C, MEF2D, MEFV, MEIS1, MEOX2, MEP1A, MERTK, MET, MGP, MICU1, MID2, MIF, MITF, MKNK1, MKNK2, MLLT11, MLST8, MMP1, MMP12, MMP13, MMP2, MMP3, MMP8, MMP9, MOG, MRAS, MRGPRX2, MRPS18B, MRTFA, MRTFB, MSC, MSI2, MSR1, MST1, MST1R, MSTN, MSX2, MTF1, MTOR, MTTP, MTUS1, MUC1, MUC16, MUC2, MUC4, MVP, MXD1, MXD4, MXI1, MYADM, MYBPC1, MYC, MYCN, MYD88, MYOC, MYOD1, MYRF, NAAA, NAMPT, NAPRT, NBEAL2, NCAM1, NCF1, NCF2, NCF4, NCOA1, NCOA2, NCOR1, NCOR2, NCR1, NCR2, NCR3, NCSTN, NDFIP1, NDRG1, NEDD4, NEDD9, NEK7, NEUROG1, NFAT5, NFATC1, NFATC2, NFATC4, NFE2L2, NFIC, NFIX, NFKB1, NFKB2, NFKBIA, NFKBIB, NFKBIE, NFYA, NGF, NHLH2, NKRF, NKX2-1, NKX2-3, NLRC3, NLRC4, NLRC5, NLRP1, NLRP11, NLRP12, NLRP2, NLRP3, NLRX1, NME3, NMNAT3, NOD1, NOD2, NOS1, NOS2, NOS3, NOSTRIN, NOTCH1, NOTCH3, NOX1, NOX4, NOXO1, NPC1, NPLOC4, NPM1, NQO1, NR1D1, NR1D2, NR1H2, NR1H3, NR1I2, NR3C1, NR3C2, NR4A1, NR4A2, NR4A3, NR5A2, NRAS, NRF1, NRG1, NRP1, NRXN1, NT5E, NTF4, NTRK1, NUBP1, NUPR1, NXF1, OGA, OGG1, OLFM4, OLR1, OPRM1, ORM1, ORMDL3, OSCAR, OSM, OSMR, OSTM1, OTUD7B, P2RX4, P2RX7, P2RY12, P2RY2, P2RY4, P2RY6, PADI2, PAEP, PAF1, PAK6, PARK7, PARP1, PARP2, PARP9, PAX3, PAX4, PAX5, PBX2, PCYT2, PDCD1, PDCD4, PDE3A, PDE4B, PDE6B, PDGFB, PDK1, PDLIM1, PDLIM2, PDLIM7, PDPK1, PDPN, PDX1, PEA15, PECAM1, PELI1, PELI2, PELI3, PELP1, PEMT, PER3, PF4, PFN1, PGF, PGK1, PGR, PHB1, PI3, PIAS1, PIAS3, PIAS4, PIK3CA, PIK3CD, PIK3CG, PIK3R1, PIK3R2, PILRB, PIN1, PIP5K1A, PKP2, PLA2G1B, PLA2G2A, PLA2G2D, PLA2G4A, PLA2R1, PLAAT4, PLAT, PLAU, PLAUR, PLCE1, PLCG1, PLCG2, PLEKHA1, PLEKHA2, PLEKHM1, PLG, PLIN5, PLK1, PLK2, PLK4, PLP1, PLP2, PML, PMM2, PNPLA2, PODXL, POLDIP3, POLR2A, POMC, PON1, POPDC2, POR, POSTN, POU2AF1, POU2F1, POU2F2, POU5F1, PPARA, PPARD, PPARG, PPARGC1A, PPID, PPIF, PPM1B, PPP1CA, PPP1R1B, PPP1R3A, PPP2CA, PPP2R5C, PPP3CA, PPP5C, PPRC1, PRDM1, PRDX2, PRDX4, PRF1, PRG3, PRKAA1, PRKAA2, PRKAG3, PRKCA, PRKCB, PRKCD, PRKCZ, PRKD1, PRKD2, PRL, PRMT1, PRNP, PROC, PROK1, PROK2, PROS1, PRR13, PRSS8, PRTN3, PSEN1, PSMA1, PSMB1, PSMB10, PSMB5, PSMB8, PSMB9, PSMC5, PSMD10, PSMD4, PSMD9, PTAFR, PTEN, PTGER1, PTGER2, PTGER4, PTGR2, PTGS1, PTGS2, PTH, PTHLH, PTK2, PTMA, PTPN22, PTPN23, PTPN6, PTPRC, PTPRJ, PTX3, PYCARD, QKI, QRFP, RAB27A, RAB7A, RAC1, RAC2, RACGAP1, RAF1, RAG1, RALA, RAMP3, RANBP2, RAP1A, RAP1B, RAPGEF3, RAPGEF4, RARA, RARB, RASSF5, RASSF6, RBCK1, RBM17, RBM3, RBM5, RBP1, RC3H1, RCAN1, RCE1, RDH8, REL, RELA, RELB, RET, RETN, RETNLB, RETSAT, RGCC, RGS10, RHO, RHOA, RHOJ, RICTOR, RIGI, RIPK1, RIPK2, RIPK3, RLIM, RLN2, RNASE1, RNASE2, RNASEH2A, RNASEH2B, RNASEL, RNF216, ROCK1, ROCK2, RORA, RPL19, RPN2, RPP38, RPS3, RPS6KA5, RPSA, RPTOR, RRM2, RSF1, RTKN, RUBCN, RUNX1, RUNX2, RUNX3, RXRA, RXRB, RXRG, S100A4, S100A6, S100A7, S100A8, S100A9, S1PR3, SAA1, SAFB, SAMHD1, SAMSN1, SASH1, SATB1, SATB2, SAV1, SBDS, SCAP, SCARB1, SCD, SCIN, SCUBE3, SCX, SELE, SELP, SELPLG, SEMA7A, SENP5, SENP6, SENP7, SERPINA1, SERPINB2, SERPINB7, SERPIND1, SERPINE1, SERPINE2, SERPINF1, SF1, SFN, SFRP1, SFRP4, SFRP5, SFTPA1, SFTPD, SGPL1, SH3BP2, SH3GLB1, SH3KBP1, SHARPIN, SHC1, SIGIRR, SIGLEC11, SIM1, SIRPA, SIRT1, SIRT3, SIRT6, SIVA1, SIX1, SIX4, SLC12A6, SLC13A1, SLC15A4, SLC16A3, SLC20A2, SLC3A2, SLC4A1, SLC52A1, SLC7A11, SLC9A9, SLPI, SMAD1, SMAD2, SMAD3, SMAD4, SMAD6, SMAD7, SMARCA4, SMARCB1, SMARCD3, SMC3, SMURF2, SNAI1, SNAI2, SNCA, SND1, SOCS1, SOCS3, SOD1, SOD2, SOST, SOX1, SOX4, SP1, SP100, SP110, SP3, SP4, SP7, SPATA2, SPDEF, SPHK1, SPI1, SPIB, SPP1, SPRED2, SPRY2, SPTLC2, SQSTM1, SRA1, SRC, SREBF1, SREBF2, SRF, SRPK3, SRRM1, SRSF1, SRSF3, SSH2, SSTR2, ST14, ST6GALNAC1, ST8SIA1, STAB1, STAR, STAT1, STAT2, STAT3, STAT4, STAT5A, STAT5B, STAT6, STING1, STK11, STK17A, STK17B, STK3, STK40, STOX1, STX11, SUCNR1, SUMO2, SUMO3, SUV39H1, SYK, SYVN1, TAB1, TAB2, TAC1, TAC4, TAF4, TAF4B, TAF9, TAGLN, TAL1, TANK, TAOK2, TAP1, TARDBP, TAS1R3, TAT, TBK1, TBP, TBX21, TBX5, TBXT, TCF12, TCF20, TCF3, TCF4, TCF7, TCF7L2, TCIM, TCIRG1, TCL1A, TENM1, TERF2IP, TERT, TET2, TF, TFAM, TFAP2A, TFAP2B, TFAP2C, TFAP2D, TFAP4, TFCP2, TFEB, TFRC, TGFA, TGFB1, TGFB2, TGFBR1, TGFBR2, TGIF1, TGM2, THBS1, THRB, THSD4, TIAM2, TICAM1, TICAM2, TIFA, TIGAR, TIMP1, TIMP3, TIRAP, TLE1, TLE6, TLR1, TLR10, TLR2, TLR3, TLR4, TLR5, TLR6, TLR7, TLR8, TLR9, TMEM184A, TMEM9B, TMSB4X, TNC, TNF, TNFAIP3, TNFAIP6, TNFAIP8, TNFRSF10A, TNFRSF10B, TNFRSF11B, TNFRSF12A, TNFRSF13C, TNFRSF17, TNFRSF18, TNFRSF1A, TNFRSF1B, TNFRSF25, TNFRSF6B, TNFRSF8, TNFRSF9, TNFSF10, TNFSF11, TNFSF12, TNFSF13B, TNFSF14, TNFSF15, TNFSF9, TNIP1, TNIP2, TNIP3, TNK1, TNNI3, TNPO2, TNR, TP53, TP63, TP73, TPSD1, TRADD, TRAF2, TRAF3, TRAF3IP2, TRAF5, TRAF6, TRAF7, TRAK2, TRB, TREM1, TREM2, TREX1, TRG, TRIL, TRIM13, TRIM24, TRIM29, TRIM32, TRIM36, TRIM38, TRIM5, TRIM50, TRIM58, TRIM66, TRIM67, TRIM8, TRIM9, TRPC6, TRPM2, TRPV4, TSC1, TSC2, TSC22D1, TSC22D3, TSLP, TSPO, TWIST1, TWIST2, TXN, TXNDC5, TYK2, TYMP, TYRO3, TYROBP, UBA7, UBD, UBE2L6, UCHL1, UCN, UCN2, UCP1, UFD1, ULBP2, USF1, USF2, USP18, USP2, UTRN, UXT, VAMP7, VCAM1, VCAN, VCP, VDR, VEGFA, VEGFB, VGLL3, VHL, VIM, VIP, VIPAS39, VIPR1, VSX2, VTN, WDR5, WFDC1, WNT1, WNT10B, WNT3A, WNT5A, WNT7A, WRN, WT1, WWP2, WWTR1, XDH, XIAP, XPO1, XRN2, YAP1, YOD1, YY1, ZBP1, ZBTB16, ZC3H12A, ZC3H14, ZDHHC2, ZEB1, ZEB2, ZFAT, ZFP36, ZFPM1, ZMIZ2, ZMPSTE24, ZMYND10, ZNF148, ZNF224, ZNF281, ZNF300, ZNF410, ZNF580, ZNF613, ZNF652, ZXDC, ZYX

Column: Table_2.xls-selected_UPstream_CD6-Upstream_Regulators
Caption: IL-17 Signaling (Figure S2A, for a complete list of enriched and activated/inhibited pathways see **Supplementary File S2**)  Click here for additional data file
Genes (18): APP, CCL5, F2, IFNA2, IFNG, IFNL1, IL1A, IL1B, IRF5, IRF7, PAF1, RELA, TICAM1, TLR3, TLR4, TLR7, TLR9, TNF

Column: Table_2.xls-Selected_Upstream_Reg_CD0-Upstream_Regulators
Caption: IL-17 Signaling (Figure S2A, for a complete list of enriched and activated/inhibited pathways see **Supplementary File S2**)  Click here for additional data file
Genes (6): CSF2, FOS, JUN, NFE2L2, SMARCA4, TP53

Column: Table_1.xlsx-challengedCD_cs_unchallenged_CD-Unnamed_0
Caption: 6 (14, 15). All samples were cryopreserved. Details of all subjects is provided on **Table S1**  Click here for additional data file
Genes (419): ACOD1, ACP5, ACSL1, ACSL5, ACTR3, ADA, ADAMDEC1, ADIPOR1, ADORA2A, AGFG1, AHRR, AK4, AKAP10, ALCAM, ALDH1A1, AMPD3, ANKRD1, ANXA6, AOAH, APOBEC3A, APOC2, APOL4, AQP9, ARHGAP15, ARL8B, ASAH1, ATF5, ATP13A3, ATP2C1, ATP6AP2, ATP6V1B2, ATXN1, BACH1, BAG3, BCAT1, BCL2A1, BDH2, BHLHE41, BLVRB, BOD1L1, BRI3, BTBD3, BTG3, C1QBP, C1orf122, C1orf162, C3, CAMSAP2, CAPN2, CAT, CBFB, CCDC47, CCL2, CCL20, CCL23, CCL24, CCL3, CCL4, CCL7, CCL8, CCR2, CD163, CD36, CD37, CD4, CD44, CD47, CD58, CD68, CD82, CD86, CDC42EP3, CEP104, CFB, CFDP1, CLC, CLEC10A, CLEC12A, CLEC4E, CLEC5A, CLIC4, CMPK2, CMTM6, COXFA4L3, CPQ, CPVL, CREM, CRIM1, CRYL1, CSGALNACT2, CST7, CTSC, CTSK, CTSS, CXCL1, CXCL5, CXCL8, CYB561A3, CYB5R4, CYBRD1, CYP1B1, CYP27A1, DDB1, DENND5A, DHRS9, DMXL2, DNAAF1, DOCK4, DUSP1, DUSP6, EBI3, EGR2, EIF2AK2, EIF4A3, ENTPD1, EREG, ERG28, ERP29, F13A1, FABP4, FAH, FCAR, FCER1A, FCGR2A, FCGR2C, FCGR3A, FFAR2, FGL2, FGR, FIBP, FN1, FOLR2, FRY, FTH1, FXYD5, GAPT, GCLC, GIMAP4, GJB2, GLB1, GLMP, GMIP, GOLGA4, GPNMB, GPR137B, GPR34, GPR68, GPR82, GRWD1, GSTK1, GSTT1, GZMA, H2BC12, HCAR2, HCK, HCST, HDAC9, HDGF, HERC5, HERC6, HEXA, HNRNPU, HPS4, HSD17B4, HSPH1, ICAM1, ID2, IDH1, IER5, IFI30, IFI44, IFI44L, IFI6, IFIH1, IFIT1, IFIT2, IFIT3, IFNGR2, IL1A, IL1B, INSIG1, IRAK2, IRAK3, IRF7, ISG15, ISOC1, ITGA1, ITGB8, JAML, JPT1, KCMF1, KCNN4, KHDRBS1, KLF9, KLHL12, KLHL28, KLRF1, KMO, KYNU, LACC1, LDHB, LDLRAD4, LGMN, LHFPL2, LILRA3, LILRB1, LILRB2, LIPA, LTA4H, LY86, LYN, MAFB, MAML2, MAP3K4, MAPK6, MARCKS, MCTP1, MEF2C, MET, MGLL, MGST1, MINDY3, MMP9, MNDA, MPP1, MRC1, MS4A4A, MS4A6A, MSANTD3, MSANTD3-TMEFF1, MSC, MSR1, MT1E, MT1F, MT1G, MT1H, MT1M, MT1X, MT2A, MTF1, MTHFD2, MX1, MX2, MXD1, MYOF, NAA50, NAIP, NAMPT, NFE2, NFE2L2, NFKBIA, NFKBIE, NFKBIZ, NIBAN1, NINJ1, NLN, NPL, NPRL2, NSMAF, NT5C3A, NUCB2, NUMB, NUPR1, OAS1, OAS3, OASL, P2RX4, PARP12, PARP9, PARVG, PCGF5, PDCD2, PDE4DIP, PEA15, PELI1, PF4, PHLDA1, PI3, PID1, PIK3AP1, PIK3R5, PIM2, PISD, PLA2G4A, PLAGL2, PLAUR, PLEKHM3, PMFBP1, PNP, PPBP, PPIF, PPIL3, PPP1CB, PPP1R14B, PPT1, PRCP, PRKCD, PRKCI, PTDSS1, PTGES3, PTPN12, PTPRJ, PTTG1IP, RAD21, RAD51AP1, RAF1, RAP1B, RASSF2, RBM47, RBP7, RDX, RGCC, RGL1, RGS18, RGS2, RHOQ, RHOU, RIGI, RILPL2, RNASE1, RNASE4, RNASE6, RNF139, RNF144B, RNF19B, RPL27, RPS15, RPS7, RSAD2, RTN1, SASH1, SCAMP2, SCIMP, SCPEP1, SDC2, SDHC, SELENOP, SEMA4A, SERF2, SERPINB2, SGK3, SGTB, SIGLEC7, SIRPA, SLAMF7, SLC11A2, SLC16A6, SLC1A3, SLC2A6, SLC39A8, SLC41A2, SLC43A3, SLC6A6, SLC7A11, SMAD2, SNURF, SNX10, SNX9, SOD2, SP100, SPP1, SPPL2A, SPTLC1, SQSTM1, SRSF6, SRXN1, SSH1, ST3GAL1, STMN1, SUSD6, TAOK3, TCEAL8, TCIRG1, TECR, THADA, THBS1, TIMP1, TJP2, TLR2, TLR7, TLR8, TM9SF1, TMEM123, TMEM138, TMLHE, TMT1A, TNFAIP3, TNFAIP6, TNFAIP8L2-SCNM1, TNFSF13, TNIP1, TNIP3, TRAM2, TRAPPC1, TREM2, TRIM34, TRIM36, TXLNB, TXNRD1, UBA6, UBE2J1, UBE2Q1, UBE2Z, UBTD2, UCP2, UGCG, USP18, VAMP5, VAMP8, VASP, VIM, VSIG4, WTAP, XAF1, YIPF4, ZMIZ2, ZNF134, ZNF557, ZNF746

Column: Table_1.xlsx-challengedCD_vs_challengedHC-Unnamed_0
Caption: 6 (14, 15). All samples were cryopreserved. Details of all subjects is provided on **Table S1**  Click here for additional data file
Genes (158): AARSD1, ABCD2, ACSL1, ACTG1, ADA, AK4, ALCAM, ALDOA, ANKRD1, APOBEC3A, AQP9, ARHGAP15, ARL11, ARPC4-TTLL3, ATP2C1, ATP6V0B, BORCS8-MEF2B, BTG2, C1orf162, C3, CAT, CCL2, CCL3, CCL4, CCL7, CCL8, CCT7, CD302, CD44, CD58, CD82, CFLAR, CHMP1A, CHMP7, CLEC4E, CMPK2, COXFA4L3, CPED1, CPVL, CRIM1, CRIP1, CSTB, CTDNEP1, CTSH, CXCL1, CXCL5, CXCL8, CXCR3, CYP1B1, DHRS9, EBI3, EIF2AK2, EMP1, F13A1, FABP4, FAU, FCGR2C, FFAR2, FGL2, FTH1, FXYD5, G3BP1, GJB2, GPR34, GPR82, GSTP1, GZMA, ICAM1, IDH1, IFI44, IFI44L, IFIT1, IFIT2, IFIT3, IL1B, IL1RN, IRAK3, ITGB8, JAML, KCNJ2, KMO, KYNU, LACC1, LGALS3, LHFPL2, LILRB4, LIPA, LY86, LYN, MAP3K8, MARCKS, MGLL, MGST1, MGST2, MNDA, MRC1, MRPL54, MS4A6A, MT1E, MT1M, MX1, NAIP, NAMPT, NDUFA12, NFKBIA, NFKBIZ, NIBAN1, OAS3, PDE4DIP, PELI1, PI3, PILRA, POLR2L, POP4, PQBP1, RAB13, RGL1, RNASE1, RNASE6, RNF144B, RPL18, RSAD2, S100A10, SELENOP, SERPINB2, SLAMF7, SLC11A2, SLC16A6, SLC2A6, SLC39A8, SLC3A2, SLC7A11, SNX10, SOD2, SQOR, SQSTM1, TASP1, TBC1D2B, TFEC, THBS1, TIMM17B, TLR2, TMEM138, TNFAIP6, TNIP1, TNIP3, TRAM2, TSC22D1, TUBB4B, TXLNB, TXNRD1, USP18, VAMP8, VASP, VIM, VSIG4, WTAP, XAF1

Column: Table_1.xlsx-unchallengedCD_vs_challengedHC-Unnamed_0
Caption: 6 (14, 15). All samples were cryopreserved. Details of all subjects is provided on **Table S1**  Click here for additional data file
Genes (39): AARSD1, ACP5, ACTG1, ALDOA, ARL11, ARPC4, ARPC4-TTLL3, ATP5F1B, BEX3, BORCS8-MEF2B, CCT7, CD14, CRIP1, CRYL1, CST7, CSTB, DHRS9, ELOF1, FAU, FOLR2, FXYD5, GPNMB, GSTP1, HBG1, IDH3G, MRPL54, MS4A4A, NDUFA11, POLR2L, PQBP1, RAB13, RAC2, RNASE1, RPL28, SCAMP2, SNURF, SPP1, TREM2, TUBB4B
